Paper: PMC5345662
Gene lists read by software from the paper's tables and supplementary files (Rummagene). Names were converted to human gene symbols, whatever the organism studied; row order is not kept.

Column: CAM4-6-547-s003.xlsx-Sheet1-Supplementary_table1_Panel_list_of_55_susceptibility_genes_of_breast_cancer
Caption: Table S1. Panel list of 55 genes that affect susceptibility to breast cancer  Click here for additional data file
Genes (54): ADGRB3, AKT1, APC, ATM, AXIN2, BAP1, BARD1, BLM, BMPR1A, BRAF, BRCA1, BRCA2, BRIP1, CCND1, CDH1, CHEK2, CTNNB1, EGFR, EPCAM, ERBB2, ERCC2, ESR1, EZH2, FANCC, FGFR1, FH, FLCN, GATA3, KIT, KRAS, MAP2K4, MAP3K1, MEN1, MET, MLH1, MSH2, MSH6, MUTYH, NBN, PALB2, PMS1, PMS2, POLD1, POLE, PRF1, PTEN, RAD50, RAD51D, RECQL, RET, STK11, TP53, VHL, XRCC2
